Gene lists read by software from the paper's tables and supplementary files (Rummagene). Names were converted to human gene symbols, whatever the organism studied; row order is not kept.

Genes (595): SIRPA, ARHGEF12, DEF8, CAGE1, ILF3, MGAM, SLTM, BRD3, ELAPOR2, PDE2A, RASA2, CLINT1, NSG1, SLC22A6, PRSS3, PTPRC, TREML1, OPTC, SMC1B, FSHR, FGFRL1, RBM4, TNFRSF21, SPAG17, MTCL3, ZNF223, EFHC2, PGK2, TARBP1, TMC6, RNF220, F12, TRPM8, ZNF267, CCL28, SPDL1, SERINC3, ZNF827, RASAL1, SERPINB2, DNM1, DDX42, CNBD2, FIGN, FAM186A, CDK7, EMILIN3, METTL16, CCDC182, SASH3, COL6A5, DENND4B, ENTHD1, DCLRE1A, SPHKAP, TRPC7, SFTPA1, ZNF248, TRPM6, TPX2, PDK1, SPTY2D1, GRAMD1B, CFAP210, XKRX, CCDC144A, CFAP161, FPR3, OBSL1, PNPLA7, FAT2, POLA1, APOL5, CLEC17A, RNF133, EXOC8, BBS2, LSR, MKI67, MUC19, ADAT1, TTN, TNIK, USP51, PALS1, ATP9B, TTLL11, TET1, MAP4K5, DNAH17, PCYT1B, TGM4, FCHO1, ZP1, ACTL6A, EMG1, PBK, SPSB2, CCDC40, ZNF93, COL11A2, CHP2, LONP2, AZI2, MGP, SRRT, SIGLEC11, DCLK2, CEP170, ARFGAP2, TMEM253, SLX4, PPP2R2D, EZH2, GGA3, CHERP, FAT1, MUC21, NACC1, OXSM, EXD3, ATAD3B, PLCB2, SIRPB1, GP5, CES5A, LAMB3, NLRP12, ZRANB3, TCF7L1, PDE1C, ZFHX4, WDR17, FOXK2, ECRG4, OTUD5, CFAP61, TRIM13, ITGB8, NLRC3, MAP3K21, TCHH, GJA10, DNMT3B, KIF2B, NEK10, ZIM2, LTBP2, PHIP, ZNF681, TSPAN10, TET2, ZNF613, SNX33, TRUB1, TG, TACC2, ZNF90, TTC24, CYSLTR2, NIBAN1, FZR1, RAB44, SERPINB8, SPACDR, MAPK8IP3, MUC5B, MAGEC1, SLC4A1, NLRC5, GNAQ, UBR4, AFM, ANKRD23, TTC6, HSP90B1, FLG2, NOS1AP, TXNDC2, ERI1, FBXW7, GOLGA1, H2AC15, LAMA2, METTL4, EYA1, ABCB11, LILRB2, TP53BP2, CELSR3, ARHGEF10L, SBF1, NLRC4, SSTR4, MAF1, APPL2, VGLL2, SLC25A24, SKIC2, C22orf31, RETSAT, RIMS3, LRRC72, USP28, LUZP1, WBP2NL, DENND1A, MYH13, SPACA7, PCNX3, PLTP, ZSCAN18, CDHR5, THBS4, NEUROG2, PDE4DIP, PPP1CC, PCDHGB4, TBX4, NBPF9, CLDN25, CDCP2, BHLHE41, ELL3, AMH, IFITM5, ANKRD11, CALHM6, SRCAP, VCX3B, TENM4, RAD50, PEX5, GPATCH8, ZNF708, AHNAK, ELAVL4, ATG101, TMF1, ZNF484, PTPRA, KRT28, ISM2, LYLDT1, CEP164, ITGAD, EVPL, RNASE13, MAB21L3, ANKRD30A, TYRP1, PCMTD1, FLNB, ARHGAP30, PLCB4, KIF15, BAP1, USP17L10, ZNF804B, DYNC1LI1, MTMR4, PRKDC, CNGB3, TMPRSS5, C8A, MTUS2, DCDC1, KMT2A, CNTN2, QRSL1, MIER2, DNAH9, HEATR6, SHC4, ZNF501, YEATS2, S100A7A, GDA, NEDD8, DTHD1, LYN, ARID5B, OR3A1, WDR87, FAM91A1, TOGARAM1, RBM20, SIX1, RAI2, ARK2C, C17orf78, ANKAR, NUP210L, ICA1, GFRAL, ZNF850, TICAM1, MBD6, RYR3, ZDHHC5, TOGARAM2, TMEM140, PREP, DNAH6, RACGAP1, KRTAP5-10, ATF7, PMFBP1, THSD7A, CSF2RA, CBL, MDC1, NOBOX, MUC2, RAD21, MAS1L, MUCL3, TEX36, ATAD2, WDR33, MYH4, ZNF676, NYNRIN, VPS13D, CXCR6, SF3A1, WDFY2, GNA11, NRDE2, GGT6, ATP8A2, NCAPG, ELN, DNM3, KCNN1, APH1B, LIME1, TSLP, C11orf96, PCDHGC5, IGFN1, SPTBN5, USH2A, TMPRSS11E, ESPNL, SLC1A6, TNFAIP1, IFNA5, SLCO2A1, TMEM120B, FAM193B, ATP12A, RBFOX2, DNAH7, MAP3K4, SEC24A, FMNL1, RBCK1, MYH1, ZNF638, CCDC43, SGCZ, MYO7A, SUFU, CTNNA2, RAPGEF1, SYNE2, NSMAF, CYFIP2, KCNH2, TEX13A, KIAA1549, SORL1, ZNF462, SNX21, GIGYF1, ZFAND2B, THBS3, NPY, CACNA1D, GRHL1, MED30, COBL, HNRNPM, MUC4, OR10G6, NRAP, ZMAT3, SEL1L3, PABPN1, FGF2, CNOT10, GUSB, ATP8B2, GSG1, CCN4, SLC25A16, MS4A14, PTRH2, AKT1, IQSEC3, KCTD18, TBC1D5, CPS1, MUC7, ZSCAN30, GAD2, WLS, VEZF1, CAPN7, NCKAP5, TCEAL4, KIAA0825, SLC5A5, CDYL, MTUS1, ZMYND11, SF3B1, TOX, AK7, NEXMIF, OR2W1, METTL2B, TYRO3, SLFN5, CD163L1, ZNF229, CCDC33, HIRIP3, PTTG2, NMT2, CCDC102B, HIPK2, ALMS1, FOS, PPP1R12B, PEG3, AP3D1, RET, UGT3A2, TSC2, GPR87, PRAMEF10, ELFN1, ANKRD27, PALM3, ASXL2, LYST, PGLYRP4, MYH2, TNK2, EDC4, USP47, PRRC2A, SBSN, AP1M2, TRPS1, KCNH4, SPATC1L, DIS3, PLEKHG4, HMCN1, EFNB3, ZNF99, LRRC4B, APOB, CREG2, PRRC2C, SLC23A2, AKAP6, ZNF700, P2RY2, KDR, PCDHB10, AKAP9, NUFIP1, MEGF8, OR10Q1, COL1A1, GPATCH1, COL12A1, ABCA13, MAGEA3, ABCA9, RHBDD1, TNIP3, C10orf53, DGCR6, NCOA3, IPO9, ERVV-1, USF1, GAS7, MMP16, TTLL7, TLX1, PIANP, DUOX1, SEMA4F, NTM, HECTD4, ZNF512, YTHDF1, TMUB2, SIPA1L3, RNLS, NRXN3, SPAG5, EXOC2, RTL1, NBPF10, CUX2, FREM1, NSA2, CCDC166, SLC26A9, ZNF28, CHD4, HNRNPA1L2, TNIP1, TCERG1L, COPS4, WSCD1, SPOPL, PPP1R13L, ADGRV1, COL27A1, NBPF1, DSEL, CCDC57, ATP2B3, CEP95, ADAM29, GIMAP4, FAT3, FLG, LIN9, SDK1, VPS13B, LIG4, DSG4, DST, CCP110, MUC17, NEU4, ADAM30, NOL4L, OR2L8, PFKM, PKD1L1, JAKMIP3, WNK2, KIF3A, AMPH, IL1A, CDH10, PLEKHG7, CDH22, CCDC120, ZNF154, TRMT1, PIKFYVE, MYO1A, URB2, TROAP, CD163, ZNF343, LRRC55, PCSK6, FADS3, OC90, GPR88, NRG2, CDH6, PKHD1, DLGAP3, TECPR1, ATRIP, OR4K14, ARID1B, ANKFY1, GLYAT, TMPRSS9, ANKRD34C, ZAN, ZNF865, ARHGAP22, FMNL2, KRT23, ADGRG4, KMT2B, GRIA1, RHPN1, MMP8, TMEM92
Column: 41467_2020_15606_MOESM4_ESM.xlsx-All_variants-Supplementary_Data_1
Caption: Variant calling with MuTect 2**1**  Supplementary Data 1

Genes (588): CLDN25, CLEC17A, DTHD1, ANKRD30A, CEP170, DLGAP3, ZFAND2B, TACC2, SLC4A1, ILF3, CYFIP2, ERVV-1, BRD3, FGF2, NCOA3, ARID1B, USP17L10, LRRC55, ZNF28, HIPK2, MGP, ZNF804B, DNAH17, CDH10, MUC17, TET1, DYNC1LI1, KCNH4, CD163L1, EZH2, SFTPA1, FADS3, TENM4, NUFIP1, PLTP, FLG, CEP95, ATRIP, NLRC4, SLCO2A1, ZNF827, CUX2, GP5, MYH1, TSPAN10, CNOT10, RAB44, ARHGAP22, COL12A1, USP51, NTM, AKAP6, EYA1, XKRX, TMEM120B, SPACA7, TOGARAM2, TRPS1, CDK7, C11orf96, KDR, NBPF1, PRAMEF10, DNM3, PPP1R12B, TCHH, TTLL11, DGCR6, FMNL2, LIME1, DNM1, OR10Q1, PGLYRP4, RHBDD1, PLCB2, NOBOX, ATG101, SEC24A, WDR33, TMEM140, ZMYND11, NEU4, SIGLEC11, PPP1R13L, SBF1, URB2, NIBAN1, ZNF501, ELL3, APOL5, PTTG2, CCDC57, TNIK, TMUB2, ARHGAP30, TCEAL4, PKHD1, ZNF93, F12, LIN9, TICAM1, SLX4, SORL1, RNF133, ARHGEF12, ZFHX4, GRAMD1B, SIPA1L3, MUC4, CNBD2, CCN4, ZNF154, ZNF865, RAPGEF1, FOS, OBSL1, LIG4, ELAVL4, LYN, OXSM, GJA10, TBX4, EFNB3, SPAG17, ANKRD34C, LAMB3, ZNF90, ZNF248, PTRH2, RIMS3, PRRC2A, USP47, SERPINB2, ADGRG4, MTUS1, FSHR, PKD1L1, CPS1, TRPC7, NLRC3, GGT6, RNLS, RETSAT, UBR4, ACTL6A, OR2W1, LRRC72, EFHC2, ARID5B, DUOX1, GIGYF1, FMNL1, IPO9, TGM4, PCYT1B, GGA3, METTL4, SIRPB1, FLNB, TLX1, TYRP1, PDE4DIP, NLRC5, MAP3K21, MYO7A, SLC1A6, WDR17, ZNF708, OTUD5, METTL16, ELAPOR2, TPX2, C8A, EXOC8, CLINT1, SSTR4, MYH4, PGK2, PLCB4, IFITM5, NRXN3, TCERG1L, WLS, PLEKHG7, MMP8, AP1M2, SYNE2, WBP2NL, MUC19, SBSN, AKAP9, TYRO3, ZSCAN18, SERPINB8, GUSB, CELSR3, ZNF613, LUZP1, ANKRD11, ZNF850, VGLL2, PMFBP1, PREP, CYSLTR2, TMPRSS5, ANKFY1, SPSB2, KIF3A, DST, HEATR6, TROAP, NSMAF, ANKRD27, PCDHB10, ATP12A, WSCD1, COPS4, PLEKHG4, CCDC102B, VEZF1, SKIC2, CHERP, EDC4, ZNF676, TMPRSS11E, ECRG4, FPR3, DNMT3B, ATAD3B, TTC24, PDK1, EXOC2, THSD7A, JAKMIP3, ATP8A2, ANKAR, OR4K14, ARFGAP2, LYST, VPS13B, ITGB8, ESPNL, USF1, COBL, CCP110, GPATCH1, DSG4, CDHR5, SRRT, CAPN7, CAGE1, FAM193B, CHD4, PCSK6, SNX21, MAB21L3, TOX, FOXK2, ZNF223, NUP210L, CFAP161, TTN, FAT2, TMEM92, ALMS1, SPDL1, DEF8, SMC1B, KCNH2, AKT1, MDC1, PRRC2C, OR3A1, MED30, OPTC, DENND4B, COL1A1, NOS1AP, PABPN1, NACC1, TOGARAM1, P2RY2, SPTY2D1, ARK2C, WDFY2, ZMAT3, ZNF681, SDK1, NEDD8, GLYAT, CCDC33, SLFN5, TEX36, WDR87, KIAA1549, TARBP1, MGAM, TSC2, MIER2, RAD21, AK7, GIMAP4, ARHGEF10L, RAD50, MAP4K5, RBM20, RYR3, TRMT1, HNRNPA1L2, PFKM, TNIP3, CFAP210, ATP8B2, CDH22, PDE2A, TTC6, KIAA0825, PCMTD1, CCDC40, FCHO1, MAGEC1, AP3D1, C10orf53, TNFRSF21, CHP2, MTMR4, CALHM6, RACGAP1, TCF7L1, KIF2B, TMF1, TBC1D5, ELFN1, AMH, SPOPL, PHIP, SRCAP, SLC23A2, CXCR6, CCDC43, LTBP2, FAT1, COL27A1, GPR87, KRT23, EXD3, DENND1A, GNAQ, LRRC4B, ZAN, CNGB3, PIANP, PTPRC, MAP3K4, GPR88, ITGAD, IFNA5, C22orf31, ZDHHC5, MAGEA3, NMT2, PNPLA7, TECPR1, HECTD4, DNAH9, WNK2, CCDC166, LSR, NOL4L, CREG2, ADAM29, LYLDT1, MTUS2, NPY, KCNN1, ZNF484, SERINC3, HMCN1, HSP90B1, THBS3, DSEL, SLC25A16, SPHKAP, AFM, MAF1, OR10G6, FREM1, TNIP1, SIRPA, CD163, NRAP, ATAD2, UGT3A2, FIGN, ZSCAN30, LAMA2, TREML1, PALM3, SIX1, OC90, CTNNA2, CDCP2, TET2, PPP1CC, METTL2B, ABCB11, TG, MUC7, ZRANB3, COL6A5, TRIM13, ZP1, RNF220, APH1B, PEX5, SUFU, AZI2, SGCZ, NLRP12, IL1A, NRDE2, RTL1, MMP16, GPATCH8, HIRIP3, APPL2, DNAH6, VPS13D, IGFN1, SLC22A6, KRT28, DCLK2, PRKDC, SPAG5, GNA11, CCL28, CCDC120, KIF15, ZNF700, SASH3, VCX3B, GRIA1, NSA2, PBK, SLTM, TSLP, AHNAK, RHPN1, MEGF8, QRSL1, USP28, THBS4, NEUROG2, DNAH7, ATP9B, MBD6, CFAP61, RNASE13, CSF2RA, RBFOX2, LONP2, ABCA13, SHC4, SLC25A24, MUC5B, TXNDC2, FBXW7, ZNF267, MS4A14, KMT2B, TRUB1, GDA, NCKAP5, KCTD18, USH2A, ICA1, EMILIN3, ATF7, PDE1C, MUCL3, TMC6, APOB, YEATS2, SPTBN5, GOLGA1, RET, PTPRA, MAPK8IP3, GSG1, NRG2, GRHL1, ZNF638, ERI1, NYNRIN, MTCL3, SF3B1, MYH13, PPP2R2D, FAM186A, FLG2, LILRB2, ENTHD1, BAP1, ZNF99, CCDC182, RAI2, CES5A, BHLHE41, TMEM253, AMPH, GAS7, ABCA9, EMG1, TP53BP2, ELN, ZIM2, MUC21, ANKRD23, PCDHGB4, KRTAP5-10, SEL1L3, FAM91A1, CDH6, S100A7A, PIKFYVE, DDX42, TTLL7, ATP2B3, SPATC1L, SEMA4F, DCDC1, CNTN2, ZNF512, DIS3, MKI67, SLC5A5, CBL, ISM2, SNX33, MYH2, GFRAL, RASAL1, TRPM6, CEP164, MYO1A, PALS1, POLA1, MAS1L, RBM4, ADAM30, COL11A2, NCAPG, HNRNPM, FZR1, CACNA1D, FGFRL1, DCLRE1A, SLC26A9, ZNF343, PEG3, GAD2, PCDHGC5, NEK10, KMT2A, ADGRV1, YTHDF1, TRPM8, PRSS3, TMPRSS9, IQSEC3, ZNF462, CCDC144A, EVPL, TNK2, FAT3, ADAT1, RASA2, RBCK1, SF3A1, BBS2, CDYL, SPACDR, ASXL2, TNFAIP1, NSG1, PCNX3, NEXMIF, MUC2
Column: 41467_2020_15606_MOESM4_ESM.xlsx-All_variants-Coordinates_are_relative_to_the_GRCh37_human_reference_genome
Caption: Variant calling with MuTect 2**1**  Supplementary Data 1

Genes (98): EXOC8, SIRPB1, BRD3, GAS7, DNAH17, PIKFYVE, KCNH4, SMC1B, SPSB2, CDH6, COBL, TPX2, ZFAND2B, NSMAF, FOXK2, PMFBP1, NRDE2, DCLK2, CCP110, CDH22, ZNF638, CSF2RA, CPS1, JAKMIP3, ELN, CAPN7, NBPF9, SPACA7, YTHDF1, CXCR6, AMPH, AKAP9, BAP1, DNAH9, TMF1, TACC2, LONP2, RTL1, TMPRSS11E, OR10Q1, KCNN1, C8A, FADS3, KIAA0825, SEMA4F, NEUROG2, TMEM92, TG, CDH10, TENM4, TRPS1, SNX21, APPL2, MMP8, TEX36, ARID5B, AK7, RNF220, TRPM6, CDCP2, DCLRE1A, SRCAP, SIPA1L3, NLRP12, LRRC55, CLDN25, NMT2, SERPINB8, MYO1A, RBM4, COL12A1, ANKRD34C, IGFN1, CNGB3, EXOC2, TREML1, THSD7A, EMG1, PCYT1B, ABCA13, CREG2, TEX13A, CFAP161, FMNL1, GGA3, DNAH7, SLC4A1, PGLYRP4, SSTR4, PNPLA7, IQSEC3, TNK2, SGCZ, CYSLTR2, GNA11, OPTC, DYNC1LI1, NBPF1
Column: 41467_2020_15606_MOESM4_ESM.xlsx-Primary_matched_variants-Unnamed_1
Caption: Variant calling with MuTect 2**1**  Supplementary Data 1

Genes (102): NRN1, SERPINB1, WRNIP1, MRPS18B, EHMT2, LSM2, UQCC2, MDC1, GNL1, RNF5, TFAP2A, CSNK2B, NFKBIL1, GMDS, SIRT5, GPSM3, GLO1, CMTR1, ZBTB12, RPP40, GCNT2, MAPK14, NOL7, ANKS1A, MTCH1, TUBB, BAG6, BTBD9, SNRPC, KDM1B, PRR3, SAYSD1, PPP1R11, NUDT3, KIFC1, ZSCAN16, TBC1D22B, TCF19, ZFAND3, PFDN6, ZNF184, CUTA, VPS52, SRPK1, SYNGAP1, FKBPL, HMGA1, TAF11, NEU1, ZKSCAN3, BLTP3A, DAXX, DHX16, PRRC2A, PRL, LYRM4, POLR1H, COL11A2, RIOK1, CDYL, TMEM14B, TMEM14C, WDR46, RNF8, CLIC1, KCTD20, EEF1E1, C6orf52, ZNF322, WHR1, RANBP9, BPHL, TXNDC5, TRIM27, PPIL1, HMGN4, E2F3, GPANK1, SMIM13, CDKAL1, RPS10, RPL10A, PSMG4, ABT1, RPS18, SLC35B3, FARS2, DTNBP1, BLOC1S5, NELFE, PPT2, ZBTB9, ABCF1, CCDC167, ATAT1, RAB44, ZKSCAN8, MRS2, C6orf89, ZKSCAN4, SNRNP48, PAK1IP1
Column: 41467_2020_15606_MOESM6_ESM.xlsx-6p_amp-Unnamed_1
Caption: observed survival. The top candidates per region are shown in (Fig. 2f, Supplementary Data **3**)  Supplementary Data 3

Genes (42): UBE2D4, CHST12, RPA3, INTS1, FAM220A, ACTB, DBNL, MIOS, CCZ1, TNRC18, DDX56, USP42, YKT6, KDELR2, CHLSN, AIMP2, RADIL, RAC1, FSCN1, MICALL2, CYTH3, RNF216, NUDT1, GNA12, INTS15, ZDHHC4, NOD1, WIPI2, ZFAND2A, POLM, ZMIZ2, GET4, RP9, DAGLB, URGCP, FOXK1, PMS2, ZNF12, FASTKD4, FBXL18, EIF2AK1, EVX1
Column: 41467_2020_15606_MOESM6_ESM.xlsx-7p_amp-Unnamed_1
Caption: observed survival. The top candidates per region are shown in (Fig. 2f, Supplementary Data **3**)  Supplementary Data 3

Genes (67): SQLE, JRK, ASAP1, NTAQ1, PABPC1, TSNARE1, SLC45A4, SLC25A32, TATDN1, RAD21, PTK2, INTS8, KLHL38, EXOSC4, THEM6, EEF1D, TYW2, EIF3H, LAPTM4B, RPL30, NDUFB9, YWHAZ, ZNF706, GPAA1, CYC1, PHF20L1, DERL1, ZNF707, CYRIB, KCNK9, OSR2, UBR5, PUF60, POLR2K, GRINA, NDUFAF6, EMC2, SACK1H, ABRA, MROH1, ZNF623, C8orf76, PTDSS1, ATP6V1C1, SHARPIN, KHDRBS3, ZC3H3, ENY2, NSMCE2, CHRAC1, TIGD5, DCAF13, ZFP41, TOP1MT, NDRG1, MED30, SCRIB, ZNF696, COX6C, MAF1, MTBP, UQCRB, PTP4A3, POP1, GLI4, LY6E, GFUS
Column: 41467_2020_15606_MOESM6_ESM.xlsx-8q_amp-Unnamed_1
Caption: observed survival. The top candidates per region are shown in (Fig. 2f, Supplementary Data **3**)  Supplementary Data 3

Genes (33): CRLS1, FASTKD5, DNAAF9, SLC23A2, NOP56, SMOX, UBOX5, PCNA, PANK2, ENTPD6, IDH3B, PSMF1, TMEM230, VPS16, ATRN, MCM8, PRNP, NINL, TRMT6, AP5S1, SNRPB, CSNK2A1, STK35, CDS2, ZNF343, EBF4, SIRPA, MAVS, CPXM1, NSFL1C, RNF24, PTPRA, PCED1A
Column: 41467_2020_15606_MOESM6_ESM.xlsx-20p_amp-Unnamed_1
Caption: observed survival. The top candidates per region are shown in (Fig. 2f, Supplementary Data **3**)  Supplementary Data 3

Genes (78): DUSP15, BIRC7, ASXL1, RIMS4, NFS1, VAPB, SRMS, EDEM2, NTSR1, ACOT8, RAE1, PXMP4, SNTA1, AAR2, OGFR, ZSWIM1, PCIF1, PLCG1, DIDO1, COMMD7, CBFA2T2, MANBAL, TOMM34, CHMP4B, PPDPF, RNF114, CSTF1, DNTTIP1, SYS1, ARFGAP1, PDRG1, DDX27, BLCAP, MAP1LC3A, CABLES2, TTI1, LSM14B, DYNLRB1, NDRG3, EPB41L1, TCFL5, ACTR5, PLTP, SLC35H1, ERGIC3, ZFP64, PKIG, DSN1, SPATA2, MROH8, TM9SF4, CDK5RAP1, NELFCD, GDAP1L1, CTSA, CPNE1, MRGBP, GNAS, CSE1L, IFT52, CEP250, GID8, UQCC1, MTG2, MYH7B, FITM2, WFDC3, DLGAP4, TRPC4AP, OSER1, PIGU, SNX21, WFDC10A, DNMT3B, NEURL2, RALY, PIGT, CTNNBL1
Column: 41467_2020_15606_MOESM6_ESM.xlsx-20q_amp-Unnamed_1
Caption: observed survival. The top candidates per region are shown in (Fig. 2f, Supplementary Data **3**)  Supplementary Data 3

Genes (37): SLC37A1, PKNOX1, SCAF4, CCT8, LSS, PWP2, CRYZL1, EVA1C, SH3BGR, NDUFV3, URB1, RWDD2B, SLC19A1, PSMG1, C2CD2, RRP1, IL10RB, PTTG1IP, WDR4, PIGP, CBR1, MIS18A, HEMK2, U2AF1, CBR3, MRPL39, SUMO3, MRPS6, SOD1, SETD4, SLC5A3, PDXK, PFKL, TMEM50B, CSTB, GART, DONSON
Column: 41467_2020_15606_MOESM6_ESM.xlsx-21q_amp-Unnamed_1
Caption: observed survival. The top candidates per region are shown in (Fig. 2f, Supplementary Data **3**)  Supplementary Data 3

Genes (147): BSDC1, CEP85, KIF1B, GNL2, ATP6V0B, C1orf174, WRAP73, ATPAF1, EIF3I, FABP3, RNF207, ZNF436, SRSF4, MED8, GPATCH3, AHDC1, PEX14, EIF4G3, DNAJC16, RCC1, TXLNA, DDOST, TMEM39B, PAFAH2, ST3GAL3, PSMB2, UBE4B, PLEKHM2, SH3BGRL3, RAP1GAP, MAST2, DPH2, UQCRH, CASP9, SMAP2, RBBP4, TCEA3, TRIT1, MKNK1, HMGN2, TXNDC12, CAPZB, KIAA2013, SRM, DMAP1, UROD, SDHB, C1orf50, TPRG1L, USP48, ELOVL1, RERE, MTHFR, MTOR, GALE, MRPL37, PHF13, UBIAD1, LYPLA2, TTC39A, PPIH, ZNF593, AGTRAP, EBNA1BP2, LRP8, KLHL21, NCDN, EXOSC10, OSBPL9, ERMAP, NMNAT1, MUL1, PGD, PPCS, MED18, YIPF1, TMEM222, SMIM12, HMGCL, PIGV, MIIP, SZT2, MTFR1L, DNAJC11, ORC1, SLC30A2, AUNIP, CC2D1B, ZBTB48, FBXO6, ZNF691, TRNAU1AP, IFT25, THAP3, MRTO4, KIAA0319L, EMC1, NSUN4, EPHA2, EFHD2, E2F2, SYTL1, ARHGEF16, ERI3, RAD54L, DFFB, NFYC, MAP3K6, NDUFS5, CPT2, NOL9, MAD2L2, TMCO4, PNRC2, PITHD1, XKR8, MECR, STIL, CLSPN, TMEM234, TRAPPC3, ZMYND12, PARK7, CLSTN1, HECTD3, TSLIG1, AKR7A2, LRRC41, ZBTB17, DHDDS, FBXO42, TOE1, ADPRS, TMEM50A, PHC2, POMGNT1, PEF1, AK2, MUTYH, MRPS15, C1orf122, YBX1, GPN2, HSPG2, ENO1, PPIE, IQCC
Column: 41467_2020_15606_MOESM6_ESM.xlsx-1p_del-Unnamed_1
Caption: observed survival. The top candidates per region are shown in (Fig. 2f, Supplementary Data **3**)  Supplementary Data 3

Genes (63): SEMA3B, FHIT, SETD2, PBRM1, SCAP, OXSR1, NPRL2, NISCH, ZMYND10, WDR6, DALRD3, USP19, ZDHHC3, ALS2CL, TUSC2, EXOG, DHX30, PCBP4, NBEAL2, RNF123, NICN1, IP6K2, GLT8D1, ACVR2B, ATRIP, GNAI2, NCKIPSD, GMPPB, MST1, DOCK3, PPM1M, TMPPE, RBM5, EBLN2, TRAK1, FYCO1, ATXN7, QRICH1, GRIP2, ZNF445, HEMK1, PDCD6IP, IFRD2, TMIE, KLHL18, ARIH2, PSMD6, USP4, UBP1, GNL3, RAD54L2, TMEM42, C3orf62, MAP4, PFKFB4, CYB561D2, NKTR, DCP1A, CCDC12, DNAH1, SLC26A6, LAMB2, PTPN23
Column: 41467_2020_15606_MOESM6_ESM.xlsx-3p_del-Unnamed_1
Caption: observed survival. The top candidates per region are shown in (Fig. 2f, Supplementary Data **3**)  Supplementary Data 3

Genes (59): ZXDC, CRYGS, HMCES, GOLGB1, LRCH3, TMEM39A, PLXNA1, ACAD11, RFC4, ABCF3, WDR5B, EIF2B5, B4GALT4, CLCN2, IFT122, YEATS2, VPS8, PLA1A, UBA5, CCNL1, ATR, DZIP1L, NIT2, ACAD9, PLXND1, PDIA5, TPRA1, POPDC2, TSC22D2, ASTE1, PCYT1A, TNK2, DZIP3, MSL2, TMEM41A, SLC41A3, ALG3, IGSF10, ZDHHC19, IGF2BP2, SENP2, ABTB1, MBD4, ABCC5, VWA5B2, MUC20, TMEM44, DVL3, HSPBAP1, AMOTL2, IQCB1, FSTL1, ARMC8, LSG1, WDR53, FAM131A, SLC25A36, MCCC1, CCDC14
Column: 41467_2020_15606_MOESM6_ESM.xlsx-3q_del-Unnamed_1
Caption: observed survival. The top candidates per region are shown in (Fig. 2f, Supplementary Data **3**)  Supplementary Data 3

Genes (31): LTV1, MICAL1, UTRN, PLEKHG1, SAMD3, SYTL3, IPCEF1, ZC3H12D, MAP3K5, SYNJ2, PREP, ZDHHC14, RNASET2, STXBP5, CNKSR3, LRP11, TNFAIP3, DCBLD1, SGK1, RNF146, STX11, REPS1, CDK19, FYN, RPS6KA2, SOD2, PSMB1, HECA, SMPD2, FAM120B, SNX9
Column: 41467_2020_15606_MOESM6_ESM.xlsx-6q_del-Unnamed_1
Caption: observed survival. The top candidates per region are shown in (Fig. 2f, Supplementary Data **3**)  Supplementary Data 3

Genes (109): ADAM9, TNKS, FHIP2B, LZTS1, FDFT1, VDAC3, NEFL, LGI3, LONRF1, MSRA, ZNF395, KCNU1, PCM1, NEIL2, TTI2, PPP2R2A, XKR5, KAT6A, DMTN, LETM2, DOCK5, BNIP3L, PPP3CC, POLR3D, NPM2, CCDC25, MTMR9, FGFR1, PSD3, PPP2CB, PHYHIP, SORBS3, PDLIM2, ERLIN2, MFHAS1, RBPMS, UBXN8, R3HCC1, C8orf48, POLB, NKX6-3, EIF4EBP1, PLAT, ENTPD4, TM2D2, RAB11FIP1, RHOBTB2, POFUT3, ARHGEF10, EXTL3, STAR, REEP4, TRIM35, BAG4, GFRA2, ERI1, DPYSL2, GTF2E2, CNOT7, KBTBD11, PNMA2, IKBKB, ATP6V1B2, BIN3, VPS37A, DDHD2, CCAR2, TACC1, KIF13B, FZD3, TNFRSF10B, INTS9, BMP1, CDCA2, INTS10, ASAH1, XKR6, LSM1, KCTD9, WRN, RNF122, PINX1, ERICH1, PPP1R3B, PLEKHA2, MCPH1, XPO7, ZNF703, SLC25A37, SH2D4A, MICU3, ASH2L, ELP3, MAK16, SFTPC, HR, HMBOX1, SLC20A2, AGPAT5, CTSB, FAM86B1, FBXO16, BRF2, GSR, ANGPT2, AP3M2, NUDT18, CHMP7, C8orf58
Column: 41467_2020_15606_MOESM6_ESM.xlsx-8p_del-Unnamed_1
Caption: observed survival. The top candidates per region are shown in (Fig. 2f, Supplementary Data **3**)  Supplementary Data 3

Genes (9): NOL6, BAG1, APTX, CDKN2A, FOCAD, NDUFB6, ACO1, MPDZ, TYRP1
Column: 41467_2020_15606_MOESM6_ESM.xlsx-9p_del-Unnamed_1
Caption: observed survival. The top candidates per region are shown in (Fig. 2f, Supplementary Data **3**)  Supplementary Data 3

Genes (145): ARL2BP, NUP93, AMFR, NIP7, PIEZO1, NFATC3, KLHDC4, NAE1, CIAPIN1, KIFC3, EDC4, BBS2, B3GNT9, CDYL2, PDP2, ACD, PLLP, WWP2, CBFB, CSNK2A2, CNOT1, RFWD3, CMTM3, CNEP1R1, CCDC102A, TANGO6, ANKRD11, ZFP1, ZFP90, RPGRIP1L, HEATR3, ADAT1, NOB1, PHAF1, RBL2, TMEM170A, N4BP1, NUTF2, COQ9, PDF, SF3B3, TERF2, AP1G1, DOK4, RNF166, ZNRF1, CYLD, EXOSC6, GLG1, KLHL36, WDR59, ZNF423, SETD6, DHX38, GNAO1, HSDL1, RRAD, ZC3H18, OGFOD1, ZNF778, PLCG2, PSMD7, ZNF319, ZNF821, RSPRY1, VPS4A, KIAA0513, CMTR2, CFAP263, MVD, DHODH, HAS3, MLYCD, TERF2IP, ZNF469, NUDT21, MON1B, ATMIN, NKD1, IST1, DDX28, ZCCHC14, PRMT7, WWOX, COG8, BRD7, HSD17B2, DUS2, SLC7A6OS, CHTF8, CENPN, CYB5B, NUDT7, SNTB2, AKTIP, PSKH1, THAP11, POLR2C, COG4, NFAT5, CMC2, USB1, CHD9, EMC8, TXNL4B, E2F4, ACSF3, SIAH1, APRT, FTO, ST3GAL2, CPNE2, ZNF19, GAN, MTHFSD, PHLPP2, CFDP1, TK2, GFOD2, GOT2, GSE1, DDX19A, CMTM4, SLC12A4, ATXN1L, SALL1, CTCF, ZFPM1, HERPUD1, ZFHX3, DYNC1LI2, USP10, CES2, FBXO31, GALNS, TRADD, CKLF, VAC14, MAP1LC3B, ATP6V0D1, COX4I1, ADCY7, DDX19B, CTU2, KATNB1
Column: 41467_2020_15606_MOESM6_ESM.xlsx-16q_del-Unnamed_1
Caption: observed survival. The top candidates per region are shown in (Fig. 2f, Supplementary Data **3**)  Supplementary Data 3

Paper: PMC7171146
